Paper: PMC8160264
Gene lists read by software from the paper's tables and supplementary files (Rummagene). Names were converted to human gene symbols, whatever the organism studied; row order is not kept.

Column: 41523_2021_273_MOESM6_ESM.xlsx-Sup_Data_5-Unnamed_1
Caption: regulated by miR-200c in both Met-1 cells and BC specimens included EMT genes ZEB1/2, IGTA**5**  Supplementary Data 5
Genes (45): ZBTB20, DUSP7, TULP3, COX6B1, NSMAF, CPE, SBF1, CAPN2, IER5L, TNRC6A, GNB4, HIPK3, TXNRD1, FMNL3, RAB12, PRNP, GRN, SPAG9, FGFRL1, ELK3, ARL3, LXN, MAP4K5, PTPRS, KCTD1, SMPD1, ITM2C, B4GALT1, RAP2C, TWIST1, MLKL, NFYA, WDR6, DGAT2, GDI1, ABHD4, MMP19, HOMER3, RGS12, PURB, REPS1, LMNA, LRRFIP1, POGLUT3, PRKACA

Column: 41523_2021_273_MOESM6_ESM.xlsx-Sup_Data_5-Unnamed_2
Caption: regulated by miR-200c in both Met-1 cells and BC specimens included EMT genes ZEB1/2, IGTA**5**  Supplementary Data 5
Genes (1018): MAT2B, PDE8A, FBXO17, TYMS, SHOC2, ADGRG2, PRKCSH, KCTD16, SUCLG2, MCOLN1, MYC, GSC, FARS2, ACADS, PDE8B, STRN4, RPL9, KCNMB2, CPAP, ATL1, ADGRA1, PCDH20, TKTL1, GAL3ST2, FRS3, POLR1A, ADCYAP1R1, HABP4, RGS18, LRP4, ING3, ALOXE3, RABEP2, ACLY, HOXD9, P2RY10, SPTLC1, PLAAT1, CDC50B, LTB4R2, KAT2A, IL7, DYRK1A, FLT3, ACAP2, THAP6, CORO1A, PCSK7, HNF1A, STAM2, WTIP, NSUN2, PAFAH1B1, FGA, RORA, UPK3A, THBD, SFMBT1, RHOB, NEUROD6, GZMB, LIPF, DAB1, CD84, PPFIA2, MMGT1, CORO7, ZNF618, ACHE, MAPRE2, AKAP11, AR, HNRNPA2B1, NIPA1, PRKCI, POC1A, SLITRK1, PSEN1, NFKBIA, NFATC2IP, SLC25A25, SLC8A1, GALM, SNRPD3, ATPAF2, TRIM45, IMPG1, SLC4A1, CDSN, ADARB2, P2RY14, AKAP3, COL5A3, TRPM2, CDC25C, HS3ST3B1, SNRNP200, ZFPM1, VPS33A, MCF2, SDHA, ABCG2, ATP13A5, ASF1B, TCF7L2, PEMT, AP2S1, HSPB2, NDUFA11, RPL15, CXCL10, ARSB, RGS19, SELENBP1, EI24, THAP1, SUSD3, NDN, TEX261, GPR65, PPP2R5D, NRL, INHA, FMN2, EN1, SERTAD1, SNN, ZHX3, STC2, RAB4A, COX11, RPL35, FBXL6, ASGR1, RGS17, CHGB, TRPM1, TNFSF10, SUPT16H, TSPOAP1, CDK10, KMT2A, CDK8, DDX19B, SLC26A8, RIPK4, IGFBPL1, SLC36A3, GUCY1A1, APOA1, HSD3B1, PRDX5, NDUFA7, CRMP1, TTC5, BEST2, NQO1, GPC6, RAI2, USH1G, CIAO3, RARS1, SRFBP1, PIK3R5, WIZ, CASP8, ETNK1, DCLK2, MRPL9, NDC80, KLHDC3, BLOC1S1, RPL18, DEDD, ADGRB1, SORBS1, NR3C1, TRAPPC5, CRBN, FBXL19, ARL1, OGT, GUCA2B, TSHR, RPH3AL, NFAM1, KIF5A, CD80, MAN2A2, ALDOA, ASCC3, DDX54, PDE7B, PRKRA, INPP4A, CYP19A1, CAPZA1, KYAT1, LAMC3, GPR173, YTHDF1, CSF1R, DCAF12, TCEAL9, ALG6, SRP19, MYH1, SOX7, SLC2A4, OPTC, ACTR2, NNAT, CDYL, NELL2, USP46, ICE2, ATAD1, FBXL12, WNT2, SLC26A3, LRP2BP, CELA3B, SLC22A13, MRPL12, ARID1A, DMBX1, SLC6A1, STOX1, RIGI, HDC, MYH7, PLCE1, MYL1, STARD10, FAR2, POU2AF1, TAF7, PLCD4, GGT1, RGL2, PIGC, OC90, CCR4, LYN, BOC, WDR55, PNMT, DEGS1, DCAF11, MRPL18, EPO, SFRP2, MED29, GPR87, MIF, GC, TBX2, KIF13A, SYT5, PEX12, TRAF1, FBLN5, NR2C1, ASB4, JAGN1, TIMM9, GPAA1, SCMH1, LY6G6C, INSM1, PCSK5, LRPPRC, GPHN, MAP3K13, AFG1L, CTSA, PSMC4, GTF2I, MYH6, PTPRK, PYY, PADI6, MBD3L2, DSCAML1, CHERP, GPRASP1, RAD51B, PDGFRA, SSTR3, BTG4, TUBA4B, JADE1, YEATS2, PITX1, MLPH, GNL3, SH3GL2, PLSCR4, SIPA1L2, MPL, NHLH1, PACRG, BRD3, B3GAT1, MATN2, CHRNB4, CHUK, NDUFS8, HCFC1R1, FXYD1, PPIG, DNAJC6, SLC38A5, PRRG2, LRRC3B, SPATS1, KIF2A, EMID1, RASGEF1A, TREML1, APEX2, MOGS, ERCC8, IGFBP3, DLGAP2, MAFK, CST7, ZFP64, RNF19B, NMB, B3GNT4, ACO2, YWHAQ, SF3B5, PDGFB, NCF2, PCM1, COPS5, SPACA3, DOC2B, CCK, SLC49A4, CAT, PLEKHA8, ASTN2, KL, DGAT1, CACNG8, OIT3, LBR, HRH1, LYPLA1, ASAP1, CTNNBL1, CDR2, CASP9, CASP8AP2, TPM2, HCK, SLC25A28, EDAR, SRD5A3, HCAR3, KANK2, NUP62, BTK, PDCD2, DGCR2, PPP1R16A, RGS20, DDN, KIR3DL1, TIMP4, LINGO4, SYT13, TAF4B, MERTK, BCLAF1, STX1B, TMEM184C, YES1, ICMT, ENPP5, SLC45A1, CTSG, APAF1, CCL18, PPP4R2, MTCP1, TRIM24, ABHD14A, UHRF2, KIF1A, PLA1A, OGDH, SLC25A51, LINGO1, SEPHS2, SEMA3D, HDHD5, BACH1, PAPPA, SUV39H2, SLC6A12, RAE1, HDLBP, EZH2, BCAR3, KIF23, CMKLR2, GALK2, MRPL2, CECR2, CX3CR1, MRPL21, MYBBP1A, CHST3, FIBP, KLHL22, GGCX, ATP2B3, TM9SF4, TNFAIP6, THPO, IL23R, DEK, DNASE1L2, TRUB2, SPIB, CETN1, TCP11, LCN8, FZD7, SIT1, COX7C, KLF6, FLT1, PHF2, GJB3, NAGPA, MSH5, SHC2, SI, NRM, ATP5MG, LSM5, MYH9, PRX, RDH5, ANXA4, WDR43, SPINT2, SLC6A18, EFNA1, PNPLA5, TMEM45B, ZFP36L1, LGMN, ZNF280C, POP1, TPST1, MRGPRF, RHEBL1, EXOSC9, AOC3, GBF1, RTEL1, WEE1, S100A1, KPNA3, ACP6, AGTR2, TENT4A, PCDHB3, HDAC2, APOL2, MATN4, TJP2, P2RY6, CKS1B, DLEU7, RPS6KA4, CWC27, OSBP2, DBR1, PPHLN1, UBL7, TNFRSF13C, BBC3, RAX, MMRN2, CCL28, SRF, RNF10, IMP4, MOS, RRM2B, SLC6A4, MARVELD3, BACE1, SYTL1, RAD18, CADM4, TGM3, RFC5, HORMAD1, CHRM4, LGALS3, SLC35B1, WDR17, SLC7A9, PSMA2, UPK1B, CYTH4, MTX1, DRP2, SEMA3A, GALNT18, IGFBP6, GEMIN4, CD79A, MRPL22, AAK1, COX6A2, IFNB1, TAGLN, CYBB, GJC2, SGO2, CCKAR, U2AF1, UGCG, XYLB, DCTN2, FOSL2, KCNK12, OCA2, F2RL1, SH2D2A, PSMG1, CLEC12A, GPR135, DPYD, PDK3, MATN3, RGL3, SLC27A3, LEMD2, GTF2F2, RIOK2, DARS1, SFXN5, LMOD1, TRIM31, KCNJ14, FCRL5, TNNT1, RBM27, FBXO39, DCBLD2, PPP2R1A, AHCYL1, SIGMAR1, PRIM2, ACOT13, BCHE, SIPA1, ADAM17, LCN12, COMMD7, SEC23IP, PPY, AGER, SERPINF1, MYBPC2, ZDHHC7, NPNT, GLE1, DIABLO, KAT7, NOL7, GPX5, ATP10D, PML, GUSB, CANT1, UPF2, TMLHE, ATP5MK, TPO, SLC8A2, FGG, SERF2, KLK14, HNF1B, GUCY1B1, FANCL, TCTA, ATP8B3, MAB21L1, CD28, NTF3, ATP1A3, RPS23, ACYP2, ELF1, DCSTAMP, NCOA2, OGA, ACTR8, CER1, GEMIN6, CYB5R1, BID, TOP1MT, FOXL1, ST6GALNAC6, CSMD3, GLYAT, RASGRP4, ANTXR2, TPX2, CGREF1, RPLP2, APOD, MAF, WDR48, TNFSF15, DNAJC3, ACAP3, TNFAIP3, FBXW5, SAMD7, IFIT1, RGN, HTR4, RYR3, EPOR, HSD17B8, ZKSCAN5, ASPSCR1, RWDD2A, NCS1, LIPC, CDH18, ADAM28, SEC11A, STXBP5, SCAMP1, SMTN, COX6C, MRPL32, MFSD1, EFEMP1, NONO, DBT, NET1, LRRC1, CAPN12, PIGN, SLC30A1, ACRV1, TPCN1, KDM3B, SCRG1, ABCA6, EIF3L, UBAP2, PCDHB6, PRDM16, MAP2K5, PDCD11, DHX29, NDRG2, PTPN21, ZPBP2, KCNQ2, BCAN, DNAAF4, SGTB, PSMC6, DNA2, UBAP1, KBTBD4, ENPP6, FKBP10, SLC36A4, MRPS2, HGS, NRAS, CPSF1, CHRM5, MTF1, PAPPA2, PRPF8, CELF6, LSM3, SLC38A4, KREMEN1, ASB10, EXTL3, RPS8, IGF2, SLC6A7, PIGM, GDF15, ITIH3, RAD51C, GRAP, GPR50, POLDIP2, DCN, MICAL2, PLCG2, MC1R, MDH2, CDK3, CSF1, RTKN, IFITM3, ZFYVE16, DLX2, STXBP1, ARF4, RABGGTB, TRPM8, ATF7IP2, SLC6A9, POLR2G, CATSPER4, COMMD1, PRSS3, TIAL1, KAZALD1, APLNR, FBXO16, CHCHD3, LAMA5, ALS2, CETN2, PIK3CA, NTRK3, KBTBD2, LMCD1, LGI4, NOLC1, EIF1AY, LRRTM4, CLEC4G, LGR4, BSND, HS6ST3, DDT, NLRP10, EGR3, ERN2, PKIB, ATF3, FZD8, MBTD1, GLT8D2, PILRB, IL23A, PRKAG3, GFRA4, JAM2, ZNHIT1, PAFAH1B2, CYP7A1, EPHA4, PDE3A, ELOA, SERPINF2, CHIT1, CSNK1E, RWDD1, EHD1, GPBAR1, EGF, POLR3A, ZFAND4, PRDX4, CPNE8, ELOC, POLR2I, DVL3, CHMP4B, H2BC14, RBP4, AQP3, GPR84, DMP1, RSU1, MANBAL, WNK3, MAP3K11, APOC1, CDC25A, ZFYVE21, HPGD, SRPX2, AHNAK, DDIT4, IFITM1, FBL, HOXB8, PKP2, LMO1, PRICKLE1, CD3G, PHOX2A, CREB5, ATP13A2, GTF2F1, BMP10, SLC5A11, DCTN6, LHX5, CNNM3, SLC16A14, EIF1AX, TFEC, TGM5, SAMD11, NFIA, ADRA1B, CDKAL1, NDUFA3, INSL6, ATP6V0C, ATP5MC3, MVP, MRPL17, MOSPD3, TAGLN3, RPS14, MYL3, SCFD1, CNGB3, RNF138, CAPN1, TSC1, FUS, RHOT2, RUNX3, OPLAH, CLEC7A, NR0B2, RNF180, TRIM23, SLC23A3, TSEN34, HEMK1, SIGLEC10, IHH, MAPK7, MAPKAPK3, RLN3, TRIP10, TWIST2, TIMM17B, TTF1, TMPRSS11F, IFNAR2, RNMT, ANXA11, KHDRBS2, LMNB1, ABCB11, IFNK, RHPN2, RASSF7, ITGA9, FABP5, PKM, CLK2, TJP3, MTMR4, RUSC1, NXPH4, CEP41, CAVIN3, FBXL17, CLCNKB, CCL3, MYT1, SUN5, TNFRSF1B, TCF4, DGKE, GPR119, SORT1, SETMAR, IQCB1, RPL21, ABCD4, ASAH2, FBN2, CMYA5, GMPR, EIF5, COLGALT1, RNASE6, PROS1, NLRP6, SRR, PLEKHG1, ROS1, HS3ST1, TMPRSS11A, TRAPPC6B, NTAN1, LAS1L, LSM10, BMAL1, SEMA3C, ASCL2, ADH1A, TAP1, IRS4, GREM2, CAV1, PARP6, CTBP2, CRYBB2, ARF1, SCG3, BRD4, DPF1, ABCB8, KLHL21, IMPG2, PHF19, PSMB4, ATP9A, TMED6, TNFSF13, CAMKK1, PLVAP, PIK3R4, HOXD1, NEK8, PMAIP1, TOP3B, KCNJ11, CIMAP1C, IFITM5, PHLDB1, CRY2, MPDU1, SHD, RCE1, IFNLR1, PCSK1N, AADAT, LIMK2, H2AC13, GLIS3, ITM2B, ING1, CAV3, NDUFB10, AP3S2, SUV39H1, RUFY1, ZFP28, DUSP12, TLR4, PCBP4, NISCH, NR1H4, MYCBP, COG3, FLCN, PANK1, CDK6, PCDHB1, GRPR, MAGED1, BRI3, CYBRD1, SLAMF6, MGAT5, SRSF9, MED4, FAU, SMAD4, KATNB1, GOLGA4, LGALS12, CDHR5, KIF27, EFNA2, UCHL3, SYN3, KCNJ4, ARHGAP12, NUDCD3, ETV4, CDO1, ZDHHC24, USP37, TEX2, MTREX, SLC5A2, PHB2, KCNK3, PSMA8, MKI67, TLR9, PHYH, MRPL30, TNNI3, BARX2, KCNJ16, CDC20, ATP12A, CCDC13

Column: 41523_2021_273_MOESM5_ESM.xlsx-Sup_Data_4-Unnamed_1
Caption: and Zeb1 and Cdh1 (E-cadherin) to Gapdh were determined by qRT-PCR, mean expression of 3–**4**  Supplementary Data 4
Genes (462): CA5B, DNAJB5, TWIST1, SCARB2, FLNC, SEMA3F, TMEM185A, ADCY7, SEC24D, TINAGL1, KDELR2, GAS1, EMC3, COL4A5, ATP6V0A1, PBXIP1, ADAMTS14, LAMTOR2, ADCY5, CDH23, GPX1, IER5L, LATS2, SNTB2, TLE3, PDGFA, GLI3, COL6A1, DPY19L1, PCDH9, CAMK2N2, MAN2B2, CACNG7, SNX17, CITED2, MGAT1, SEC23A, PXN, CAMK1, SYDE1, PCDHGC3, ARL2BP, LAMTOR1, CTSB, CALU, SPP1, ARHGEF6, SFR1, CAPN2, SDC3, RAB18, ZBTB20, FTL, SCARA3, NDP, KIDINS220, SMO, NOTCH1, GRN, FABP4, CKAP4, CORO2B, IL1RAP, CPQ, NPR2, LAMC1, RIPOR3, PCOLCE, PDLIM2, NRBP1, KIRREL1, RND3, SGCB, LMNA, RGS10, MAP4K4, TSPAN4, DEAF1, NDUFAF2, MARVELD1, ANO6, PLEKHA3, LOX, LHFPL6, TOB1, GSTP1, SULF2, PIP4K2B, CNN3, FHL3, AKR1B10, OAT, RNF130, MFGE8, PTPN14, UGP2, ERBIN, CRYAB, LBH, ZNF503, RIN1, CLCF1, RABGAP1, TPP1, METRN, SHF, PFDN5, STAC2, IGF2R, AHNAK2, ZEB1, MRPS6, NEO1, AEBP1, TXNIP, FKBP7, AKAP12, POU6F1, FMNL3, BRK1, ARIH2, FERMT2, CLBA1, PLEC, MIDN, SLC5A3, RGMB, RBMS1, LXN, TNRC6A, HSPB6, OSR1, TULP4, ANXA5, QKI, PRKACA, ARL3, MPRIP, ARHGAP22, MMP19, NT5E, MGAT2, SMARCD3, CAPG, ZYX, COPZ2, WASHC5, GFRA1, VIM, TANC2, BBS9, APLP2, GNS, RGS2, TMEM41B, ZSWIM8, MCFD2, ETV5, ARHGAP31, CPE, RGL1, FYN, GATA3, HMG20B, NOG, PPP1R18, CORO1B, GBA1, LOXL3, CBY1, TTC28, MLKL, MMP10, BAG5, SLC12A9, DIP2B, GIT2, POLD4, ACAP2, FKBP9, ANGPTL7, SPTSSA, RHBDF1, PDLIM5, NDST1, LAMB1, NUDT4, SH3KBP1, COMMD3, COLGALT1, RHOA, KLC1, TSPAN3, LARGE1, AREG, TNFRSF1A, SMPD1, UBA3, RAB12, ABHD4, GABARAP, CRLF1, RGMA, TRPM7, PPP1R9B, ACAT1, APCDD1, AP3S1, SLC12A4, SH3GLB1, GNAI3, PALM, OAF, SOCS3, NXN, HEXB, SLC20A1, MAP4K5, CLIP1, SDC2, RARA, TOR4A, CEBPA, SLC25A29, DUSP6, CD63, CX3CL1, F2R, SPAG9, RTN4, CMTM3, SHC1, CD44, HOMER3, TNFRSF12A, RASA4, AK1, SIRPA, GLIPR2, SEC31A, YIPF5, S100A6, SARAF, ATP6V0E1, CPD, DPYSL2, RAP2C, CHSY1, HK1, MRFAP1, IKBIP, SOX9, ZCCHC24, SYNC, UBTD1, LIX1L, TMEM150A, ARRB1, FXYD5, UBE2D1, ANKH, DUSP7, PPFIBP1, TSPAN2, RETREG2, RHOC, AAMDC, ITM2C, BASP1, PNKP, CYFIP1, IRX2, ST6GAL1, RBFOX2, PLOD1, ACTR1A, GLG1, MSN, FEZ2, MEF2A, MEX3D, TSC22D1, TIMP2, GNAI2, NPC2, SELENOW, LTBP1, EGLN3, SGPL1, EID1, YPEL5, ETS1, CPNE2, GLUD1, ZC2HC1A, TRIP4, LGALS1, STK38, ZFP36L2, VAT1, YWHAB, SPSB4, DBI, PRKCA, SESN3, ZEB2, NECTIN2, HBEGF, SERPINH1, PLS3, CAMK2D, ABHD2, GNB2, DAB2, ZC3HAV1, LRIG1, PTGS1, CHST1, ITGAV, MRAS, RAB31, SERINC1, XDH, LAMP2, MAGED2, SYNPO, TMEM44, SNX9, IL6R, PAM, ITGB1, PEAK1, OLFM1, OSBPL11, TUBB6, MMP16, SLC35F6, CRTAP, GOSR2, RASSF8, PSAP, KCTD10, OXR1, RGS12, KITLG, LRRFIP1, HEXA, SLC30A4, MSRB1, LRP1, PDGFRB, RUSC2, MAP6, CAVIN2, TLN2, P3H1, TTYH2, AP1S2, KANK2, SPRY2, CDKN2B, PHLDA3, ADPRH, WWTR1, TMEM127, SHISA4, NFIB, PAPLN, SUMF2, ST3GAL5, ALDH2, GNA12, WLS, CTDSP2, COTL1, FOXC1, MBNL2, PURB, MMP3, PDZRN3, TRPS1, SPARC, SLC6A6, TM4SF1, SNAI1, TP53INP2, DAP, TMX4, EVI5, EXT1, PLCD1, KLF9, MAP4, IRX1, RHOJ, MXD4, CAST, TF, SH3PXD2A, REEP3, TMEM43, JUN, STOM, EFNB2, SLCO2A1, PLEKHO2, GLRX, SERPINE2, TMED4, IFIT2, CLIC4, LEPROT, LPGAT1, TMEM256, CLIC1, COL5A1, NRP2, KLF2, CCDC82, MGP, COLEC12, HMOX1, ELK3, ANGPTL2, HHIP, TSPAN15, VEGFC, ARHGAP18, TXNDC12, SDHC, ST3GAL2, INMT, TANC1, SH3BGRL3, S100A4, ABL1, SELENOF, PICALM, SLC38A2, WDR6, ANXA6, KANK1, RBPJ, CDC42EP1, H1-10, PCYOX1L, BMP2, DENND5A, FTH1, ITGA5, S100A10, MEX3B, FBLN2, FAM114A1, TLN1, IMPACT, CLU, PRNP, UNC5B, OSTM1, CFL2, MMD

Column: 41523_2021_273_MOESM7_ESM.xlsx-Sup_Data_6-Unnamed_1
Caption: Interestingly, genes downregulated by miR-200c in Met-1 cells showed a >**6**  Supplementary Data 6
Genes (147): DENND5A, TM4SF1, ARL2BP, TNRC6A, ZFC3H1, SOX9, JUN, TMEM43, DPY19L1, APLP2, HEXA, MAGED2, ITGA5, PCYT1A, CLCF1, UBE2D1, MGP, TULP3, SEC23A, OSBPL11, SFR1, LTBP1, CMTM3, HEXB, CLIP1, HBEGF, ZC3HAV1, PTPN14, LGALS1, ZEB2, SOX4, PPP1R18, GDF11, SERPINH1, GLI3, FAM114A1, KCTD15, FARP1, TUBA1A, RTN4, SERPINE2, GRN, ZBTB20, LAMC1, CTSB, HIPK3, FEZ2, SYNC, FTH1, ETS1, INF2, ELK3, TLN1, RUSC2, PPFIBP1, TMEM185A, CRKL, SLC29A1, NRBP1, ZYX, IRF2BP2, GNA12, DUSP6, SYDE1, EPS8, OSTM1, MARCKSL1, PPP1R9B, CDC42SE1, CPT1A, CFL2, PTPRS, FKBP7, SPARC, CRTAP, CDC42EP1, ISG15, PIP4K2B, TWIST1, CPQ, MMD, STEAP3, NDP, GNAI3, SBF1, CLIC4, FBLN2, TMEM150A, EVI5, MCFD2, LRRFIP1, HMOX1, RASSF8, CTSD, OXR1, FOSL1, SERINC1, ARIH2, HMGA1, LOX, ST3GAL2, RBFOX2, FERMT2, MEX3B, CLU, PDZRN3, NCS1, RND3, CHSY1, TIMP2, MEX3D, PLCG1, IFIT2, LAMP1, CPNE2, RGS2, AP1S2, FTL, FMNL3, COTL1, RGL1, KANK2, PPM1F, VAT1, MAP4K5, GIT2, NSMAF, VLDLR, MFGE8, LRP1, DNAJB5, ZCCHC24, QKI, RASSF3, SLC20A1, CCDC82, MTSS2, SMARCD1, FADS1, TLN2, NPC1, SHISA4, ZEB1, ERRFI1, RAP2C, NT5E, PSAP

Column: 41523_2021_273_MOESM7_ESM.xlsx-Sup_Data_6-Unnamed_2
Caption: Interestingly, genes downregulated by miR-200c in Met-1 cells showed a >**6**  Supplementary Data 6
Genes (1184): ATF7IP, UTP14A, MMP2, ZCCHC18, B3GLCT, HYCC1, GGCX, PDIA4, OR1D5, CXCL1, PDIA5, TMEM158, FAM217B, S1PR2, UFM1, SNAI2, G6PD, PARP8, SCPEP1, PTGS2, CTXN1, OS9, SESN1, FHOD1, DMAC2, TLR3, RPF1, SLFN5, NEDD4, CXCL2, BTN2A1, GPNMB, FKBP1C, APOL3, PDPR, MLPH, LENG8, HLA-A, NSDHL, WSB1, BTNL2, ALKBH2, ST8SIA1, ASB6, MVD, ADAMTSL1, PRRX1, SIRPB1, USP18, HSDL2, TMEM45A, TMEM81, ZC4H2, IFNGR2, RPL7L1, APP, MMAB, AGAP6, NES, GDNF, IGFN1, SUGT1, MID1IP1, IER3, PLTP, UBFD1, MBOAT2, OR4F29, HMGCS1, NUP153, MAPRE1, CFB, EXOC2, THEMIS2, KYNU, NGF, SYNJ1, ZNF25, MYO1E, RO60, BORCS6, ZFP36, SPAG17, MRTO4, TTF1, MYBBP1A, LRRC40, MARCKS, CLEC2D, NCEH1, CCDC152, PRLH, PAQR4, PLD6, LUC7L, RPIA, IRAK2, FAP, GPAM, IFI44, AASS, PTGDR2, DERL2, PLAT, KIF14, KRABD4, CXCL10, FUOM, BST2, MX2, UTP25, TOPORS, RAB3IL1, PPRC1, HCCS, GPR162, FAM156B, RFLNA, STRADB, FHL1, TACC1, TTLL1, HLA-F, ASAP1, USP27X, LRCH3, HESX1, CASD1, KLHDC7A, HELZ2, RBM19, ITGA4, TFE3, ZC3H12A, LPIN1, BDKRB2, NOC3L, MBIP, TATDN2, RSPO2, CDK17, DDX60L, PAN3, FANCB, OTULIN, UGGT2, LIF, HSPBAP1, SOHLH2, ANPEP, FAM8A1, NOAZFP, CYP27B1, DLC1, KLF16, KATNB1, ABCF2, RFNG, COPS8, RCN3, C1S, BAZ1A, OTUD6B, RFTN1, NUDT16, BCL2L2, STAM2, CIMIP4, TP53BP1, TRAF1, BYSL, SAMD9L, ARMCX6, SOD2, RIGI, SLC39A7, CCDC80, SPATC1L, SLC6A15, CAVIN2, ZNF678, RNF145, ZNF281, FBXW11, HORMAD1, RSAD2, BMERB1, MILR1, PES1, TRIM22, SLC2A5, CYB5R2, ZFTA, CYB5A, C1QTNF1, STK4, ATP2B4, BLZF1, CFAP96, FFAR1, CEP41, SP110, FLNA, EGR1, THOC1, OR2J2, CXorf51A, EIF4A1, SBF2, TUSC1, MCRIP1, QSOX2, MAML2, OR9K2, SRPX2, GEM, RTL9, EVI2B, MRAP2, SYNE3, PTPRH, MRPS24, BTN3A3, NOL12, NCOA3, WDR73, PAPPA, CILK1, NANP, CNRIP1, TNXB, P4HA3, LTB, TJAP1, CRISPLD2, NDUFAF4, OR1M1, RAB27B, TAS2R43, ALAS1, PCDHB15, PUS3, MED31, SHISA2, IFI27L2, ADAMTS4, MYF6, GTF2E1, HTR1B, GATA6, SNAP25, INPP4A, SLC25A5, PCED1A, PSTPIP2, TUBB3, FAM43A, C1orf53, LAMA4, RIMS4, ATAT1, MED1, UGCG, SLC7A6OS, BCL6, PPIB, TRMT1, APC, RASA2, MDM4, PKIG, OR2B2, PDIA3, RECK, SLC14A1, DET1, FUBP1, TAGLN, CTSK, CDK2, TRMT10B, CFAP54, RNPC3, TRIM21, PLCL1, PLSCR1, KIAA0513, ITGB3, PARP9, PKIA, ENPP2, HERC5, POPDC1, ARMCX3, LTBP2, LCE3B, CCDC122, GFPT2, GPR135, POU2F2, NALF1, CDCA7, PCDHB2, CSNK1G3, NPTX1, ERICH5, C13orf42, GTF3C3, MARK3, STAT6, SLC15A3, SLC5A7, GOLGA6L10, KIF13B, NAV3, GPATCH4, ZNF66, BTBD6, TRANK1, GAL, LY6K, IFI27, NOP9, MOSMO, ZNF81, SLC35F5, NOMO1, PEA15, BAP1, ALG13, SEZ6L2, HPS5, SQSTM1, DPM3, ST8SIA4, GRK5, STARD4, EBF1, TMEM164, MTERF3, MED19, TMEM47, CTSO, THADA, KDM5C, PDLIM7, MIEF1, SCFD2, ZNF407, COL18A1, DOCK10, JUND, IL6, HIPK2, TPCN1, ZNF577, TNFRSF11B, CFHR1, GSTA4, TSEN2, ZNF697, RBPMS, HAS3, APBB2, INSIG1, ZAR1L, CACNA1C, RAB39A, CSNK2A2, PIM2, ACTB, BORCS7, CCDC85B, PLOD3, COIL, EIF5B, ZNF519, EIF6, EXOSC5, NOMO2, SMARCAD1, IFIT5, UGDH, CMPK2, WDR82, STPG3, ADAM12, PNRC1, MTAP, IRAK3, GXYLT1, LCE1E, PLD3, CLCN6, RPN2, IL4R, SLC30A7, ATP5MC2, MINDY1, TOGARAM1, TBX15, URAD, MAGEH1, FKBP11, RPS2, NPIPB4, KLHL42, PXDN, SERPINE1, TSLIG3B, FAM114A2, PDCL3, IFI44L, RNF2, IL1B, EFR3B, ZSWIM4, MX1, MEF2C, FOXD3, CD320, TAF12, URB1, PLEKHA4, NPIPB11, CC2D2A, KXD1, ZNF300, HEATR1, L3HYPDH, CNPPD1, IL13RA2, ATF7, BID, GPR180, FDXACB1, PARP14, THAP2, AEN, RTP4, ASAH2B, SH3D19, KCNH1, BICC1, FITM2, COL5A2, ALKBH6, ACTR5, BRMS1L, TGFB1I1, TPSAB1, SNRNP35, ALDOC, IDO1, ARHGAP42, SIRPD, PCLAF, RIPK2, RBM43, B2M, EPSTI1, VMP1, NCAM2, DENND6A, OR4C6, HNRNPU, CAPRIN2, CBL, SMIM29, PTGES, SLIT2, BRD9, ELK4, ARMC6, GADD45A, IFI16, KERA, CSRNP1, GAS2L3, INO80C, SYTL4, MAVS, NBDY, AGO2, NR4A2, GALNS, RPL41, SCARF2, CCDC160, ZNF438, KLHL20, MINDY2, NXPE3, STRIP2, SLC19A3, PTPN11, PHF11, TRIO, AKR1C2, ZNF333, CD70, GUSB, EDNRA, FAM81A, SMG9, IFIT1, NPIPB15, FN1, LIG3, TMEM231, NPIPA1, SSR4, VHL, TCAIM, TIMM8A, IGFBP7, NPIPB9, MATR3, NPIPB3, CLCA2, NPIPA8, NR2F1, SPART, DTX3L, ENOX2, JAK2, AMBRA1, FOXG1, MRGPRE, CBY2, HEY1, KLF6, P3H1, LBR, SBNO1, HLA-E, LHFPL6, CDC25B, TAF1C, MYO9A, MMP1, SYNJ2, TNPO2, PYGO1, HTRA1, VGLL3, TPSD1, RTL8C, IFI6, UBXN8, ZNF654, PLEKHG4B, SLF2, PTPN22, FKBP10, PHC1, TGFBI, ZNF302, ANAPC13, STYX, PRAMEF8, ELAVL2, CEP19, DDX55, AIFM2, SP100, INSYN2B, ZBTB5, MEIS2, COL3A1, OR56B1, HELB, RIC1, ATP6V0A2, TTC5, ZNF285, STMN2, TNFSF10, SMAD2, TWF2, GDF15, AKR1C3, LYG1, PAPSS2, POLR3G, PLA2G4A, MOG, CTSS, CDC73, OR5M11, HACD2, AKR1C4, GBP1, OR6C74, LCE1C, CLIP3, PRAMEF2, TAPBPL, LY75, SLC2A13, ZDHHC6, WASHC4, INSL6, SYNGAP1, CD82, ATAD2B, ANKRD29, COL1A1, GALNT16, SORBS2, ATG2B, DMD, YOD1, RRAS2, FASTKD3, NOMO3, MRC2, EPHA4, PSAT1, OR52N5, SLC38A12, RSRP1, NBPF15, SMURF2, SENP5, NQO1, RRP1, GOLGA6L9, CCDC167, C19orf12, AKR1C1, STEAP1B, KPNB1, COL4A2, ERCC1, SAMD9, ADAMTS6, FAM204A, C14orf39, TSPYL2, DZIP1, ADAT2, GBP3, SRGN, VEGFA, CAT, AGPAT2, WAPL, FUS, CASP1, FAM219A, ATP6AP1, RABGGTB, DOCK11, OR7A17, NFKB2, IKBKB, BNIP1, TDO2, SLITRK4, RFX8, DEPP1, ATP11C, OSGEPL1, SAYSD1, ARMCX1, SSPN, DNAJA1, PRB4, EIF2AK2, PROS1, TARBP1, CZIB, ZFAND6, EHD1, TBX20, PDCD1LG2, ALS2, NPIPB5, MMP17, SEC16A, EDEM3, MCM10, AMMECR1, PUS10, PARP12, ANTXR2, FAM47C, GJC1, RCAN1, MTF2, GPR158, CPXM1, NTRK3, RASL10B, SCML2, H2BC14, SUSD5, WARS1, LAP3, NEXN, ATF5, RSU1, CNIH2, SLC35B4, GRINA, IL17RA, KHSRP, PHF14, PRND, TMEM11, HLA-C, S1PR4, DMTF1, PLAUR, NR4A3, LSM8, GPC6, SNAPC1, XAF1, DPP7, IFI35, PIP4K2A, RARB, FAHD2A, RPL27A, LRRC8A, MOB1B, SERPINA1, DCBLD2, POLR3D, MYPN, TCF7, CXCL3, OAS3, ABI3BP, IFT88, ACTA2, CTSA, CHMP5, ARHGEF1, EXOSC4, GOLGA1, EPHA5, LATS1, CHMP1B, CPNE7, RAPGEF1, DHODH, CCNJ, RIOK1, STRN, ERN1, CCL5, CYP51A1, ANKRD44, UBE2QL1, MSMO1, SLC35A4, COA7, ZNF391, POSTN, PPP4R4, GUCY1B1, CUTC, ZBTB21, LGMN, CXCL6, PPP1R35, CST3, NR5A2, SYVN1, KLHDC7B, CREB5, PANK3, CCNL1, RPGR, OR11H2, NPLOC4, CDIN1, COMT, TGFB1, CCNL2, TDRD7, AP1M1, VWA3A, PAQR9, UBE3D, DNAJB4, PPP1R15A, DCLK2, XRN2, ATP6AP2, PTGER2, EML1, SIL1, PAIP2, ZC3HAV1L, OBSCN, PNISR, ITGA10, RALGPS2, APLP1, ARID3C, ZFPM2, RAB23, NID1, METTL3, THUMPD2, SRF, CALR, HSPA1A, BACE1, SYT11, CHURC1, KATNAL1, SLC39A14, RAB11FIP2, PCGF6, RIMKLB, DENND5B, LRRC27, BRF2, TRIM25, TMEM123, MNS1, RAI14, S100PBP, MAPK7, RNF223, PDIK1L, KTI12, QPRT, SLC2A6, REV1, TRPC3, ILK, OAS2, STRADA, PIKFYVE, UFSP2, ZNF512, SLC4A7, TMEFF2, NRG1, WASF3, THAP11, BCL2, MMP14, TRIM14, SP5, PAQR5, CBR3, RCL1, TRIM38, ETV4, NR2C2, FZD4, ZNF589, GASK1B, KLHL4, LRRC26, CARNMT1, PFDN2, MPDU1, SOX5, GCLM, ABL2, PRDX4, TAP1, TTPA, DEFB104A, DUSP23, CCN2, ZNF778, TRIM56, MAGOHB, KLF7, ACSL4, DEFB104B, VASH2, FAM151B, FGF1, ST3GAL1, SSBP4, KSR1, CD274, TAP2, OLFML2B, COL1A2, EXOG, LUZP1, PDE10A, HLA-G, GLYATL2, DACT1, ADAMTS1, LRP8, CITED4, EIF4ENIF1, FYRD1, DNMBP, BDKRB1, IRF7, APOL1, KRTAP10-2, YJU2B, MRI1, RAB33B, INTS8, ANK2, LGALS3BP, FBN1, RELA, OR4C3, KLK3, AAR2, PANX1, ZNHIT1, ARHGEF2, STAT1, ESF1, ARHGAP19, FRMD4A, PIK3CA, AGAP4, CXCL5, KHDC4, IMMP2L, HFE, RAB1B, LAMB2, CASK, TPM4, FBXO32, TNFAIP3, CASP4, CTTNBP2NL, SLC2A10, CSGALNACT2, UBL4B, OAS1, SERPINB8, NPFFR1, TAB3, HSDL1, CD151, APOE, MAP3K7CL, TMEM243, CLCC1, BIRC3, ZNF532, SCML1, POP1, FLT4, ZDHHC18, FGFR1OP2, CENPE, PNPLA3, ZNF331, LY6E, BTN3A2, SAMD4A, MSC, GPR25, NTSR1, RTL8B, MICALL1, QSOX1, EXD2, BICD2, KIFC1, SNAPC2, GPR176, NBPF9, BTN3A1, ODC1, RHOU, FGF17, PHC2, ZDHHC17, TPM2, MOSPD2, NFKBIZ, PDE4B, CLDND1, GTPBP2, PLBD1, N4BP2, PPP2R3C, C1R, CEP290, TAGLN2, AMMECR1L, TRMT13, TMEM140, SYTL2, CCDC50, ZNF674, RAB8B, TMEM160, ASB13, ALKBH8, DXO, SC5D, ANKRD40, CCSER2, HERC6, GBP2, TMA16, ELL, CCDC88A, DNAJC24, STX2, PJA1, MAN2B1, GALM, RBL1, THRA, SUCLA2, KMO, FAT1, SHCBP1, ZNF883, IP6K1, CCL20, STAT2, DTNA, IFIT3, FBXO30, HLA-B, GBP4, CA13, VGF, MYOG, RPS18, TJP2, COQ10A, TNFRSF21, PIK3R1, TPM1, IFIH1, RBSN, DEFB116, SHISAL1, POGLUT2, ARID5B, MFAP2, RPS24, CDK8, ENG, PRKCSH, RPS5, MPDZ, CFH, DIXDC1, RGS19, DPYSL4, CNTNAP1, EHD3, NEK9, NRGN, PTPN21, CXCL8, PFAS, CCDC97, OASL, SAPCD1, MYC, ARHGEF25, CFHR2, ADGRE1, AKT1S1, CDS2, MATN2, LCN1, TNIP3, BMP1, PNPT1, POLR1G, WDR35, LARS1, DGKH, RAB29, CYTH1, MCTP1, GJB3, SRGAP1, MTCL3, CTSL, NFKBIE, MSH5, DPP4, LCORL, NOVA1, MOB3A, DEFA1B, PRRX2, MTMR9, CD68, FASN, GZMH, POLR3B, RGS4, FSCN1, STK17A, HERC4, GRWD1, TGFB3, PLPPR2, WDR3, TMTC1, TNFRSF10B, GEMIN8, IL31RA, PRUNE2, TIMP1, ATP8B2, RDH16, SECISBP2L, JUNB, PHLDA2, BZW2, WIPI1, STX12, THY1, PGM2L1, PLPP3, PRPF38B, CYRIB, PPP2R1B, CDH11, ATP5MJ, RASGRP3, CREB3L1, TUBB2A, GPATCH11, PTPN12, TRPC4, HOOK3, WDR77, PMAIP1, EDNRB, NME1-NME2, ELOVL2, KLHL9, ARGLU1, INTS4, OXLD1, PRKAB2, CDCA4, TMEM245, ZNF16, SP140L, NLRP1, MAGED4, PROCR, EMP1, THBS3, ADIPOR2, CMKLR2, DHX16, ZNF354B, B3GALT6, CNMD, SCRN3, RASSF9, MGME1, BOP1, LRCH1, BHLHE23, SUPT20H, TMEM268, STX1B, ACOX3, RIPPLY2, CNEP1R1, FBN2, NAT1, SRSF1, ARHGAP29, HPF1, NFKBIA
